Paper: PMC5323394
Source: Rummagene, which extracts columns of genes from supplementary tables. Genes are given as human symbols even where the study used another organism, and not in the table's order.

Column: v1.xml-Table_3-Salivary_mRNA; v1.xml-Table_4-Salivary_mRNAs
Genes (5): SAT1 H3-3A S100P DUSP1 OAZ1
